Paper: PMC8599002
Source: Rummagene, which extracts columns of genes from supplementary tables. Genes are given as human symbols even where the study used another organism, and not in the table's order.

Column: glab046_suppl_supplementary_material.docx-0-UCSC_Gene_Name
Caption: model returned 35 CpG sites. The probes and their relevant weights are presented in **Supplementary Table 1**  Click here for additional data file
Genes (26): CD226 LSM14A BNC1 ANGPT1 ESYT2 STON1-GTF2A1L RAB20 CPN2 APLP2 KLRC4 BANP SZRD1 USP20 ANKRD34A PLEKHH3 AHRR RFTN1 ADAMTS16 RASGEF1A TMEM184A MICAL2 ADCY5 RASSF5 OPLAH MLPH UNKL
